Source: Rummagene, which extracts columns of genes from supplementary tables. Genes are given as human symbols even where the study used another organism, and not in the table's order.

Genes (115): ACCS, ACE, ACP6, ACSS1, AGAP2, ANKRD29, ANOS1, APOBEC2, APOBEC3G, ATP1B2, B3GALT2, BATF2, BST2, BTN3A1, BTN3A2, BTN3A3, C1QTNF9, CCDC146, CDH23, CDH6, CLEC4F, CMPK2, COL11A2, COL27A1, CSRNP3, CYP11A1, CYP4F12, CYS1, DAND5, DDX60L, DHX58, EGFLAM, ENTPD3, EPSTI1, EXTL1, EYA1, FAM13C, FAM217B, FAXDC2, FMO1, GATA3, GBP1, GBP4, GPR27, HAS3, HERC5, HERC6, HSD11B2, IDO1, IFI44, IFI44L, IFI6, IFIH1, IFIT1, IFIT2, IFIT3, ISG15, KLHL38, LAMA4, LDAF1, LRIG3, LRRC55, MNS1, MUC3A, MX1, MX2, NBPF1, NLRC5, NREP, OAS1, OAS2, OAS3, OASL, OPCML, P2RX3, P2RX6, PAFAH2, PATJ, PKD1L1, PLEKHA6, PNPLA7, PPM1H, PPP1R1C, PRRG3, PRRT2, PTCH2, RAB26, RERGL, RGN, RGS5, RSAD2, RTL3, RTP4, SALL2, SAMD9L, SCN4B, SEMA5B, SERPINI1, SESN3, SLC16A9, SLC45A3, SLC6A9, SNPH, SPX, SSUH2, STAC, STAMBPL1, TAPBPL, TLR5, TNFRSF25, TRIM22, TSPAN32, WDR62, WSCD1, XAF1
Column: Table_2.XLSX-magenta-Unnamed_2
Caption: each ceRNA network, including shared miRNAs between any lncRNA–mRNA pair, can be found in **Supplementary Table 2**  Click here for additional data file

Genes (48): ADAM28, ATP2A3, BCL11B, CACNA1I, CCR2, CCR6, CD1C, CD2, CD3E, CD6, CD8A, CTSW, CXCL10, DPEP2, FCRL5, GAPT, GPR171, GZMA, GZMB, GZMH, GZMK, HLA-DOA, HLA-DOB, IL21R, IL2RB, ITK, KLRB1, LEF1, LIMD2, MDK, NEK6, NIBAN3, PARP15, PIM2, POU2F2, PRDM1, PSD4, PTPN22, RUNX2, RUNX3, SCML4, SDC1, SKAP1, TAGAP, TBC1D10C, TRAF3IP3, ZBP1, ZMYND15
Column: Table_2.XLSX-tan-Unnamed_2
Caption: each ceRNA network, including shared miRNAs between any lncRNA–mRNA pair, can be found in **Supplementary Table 2**  Click here for additional data file

Genes (319): ACSF2, ADAM11, ADAM22, ADAM23, ADAMTS7, ADCY1, ADGRB2, ADGRV1, AGBL4, AKR1B1, ALDOC, APBA1, ARHGEF4, ART3, ART5, ASB16, ASB4, ASIC4, ASTN2, ASXL3, ATP2B2, ATP6V0E2, ATP6V1G2, BARD1, BCL2L11, BEND6, BHMT2, BLM, BMP7, C11orf87, C14orf180, C1QL1, C1QTNF3, C1orf105, C1orf115, C1orf226, CA14, CABLES2, CACNA1D, CACNA1G, CACNA2D2, CACNA2D3, CACNB2, CADM2, CAMK2A, CASKIN1, CCNJL, CD5L, CD82, CDH10, CDH13, CEL, CELSR2, CHADL, CHDH, CHL1, CHRNA7, CIB2, CIMAP3, CLEC2D, CNTN3, CNTNAP3, COG5, COL4A5, CORIN, CPNE5, CPNE8, CTTNBP2, CXXC4, CYB561, CYP4V2, DAPK2, DDIT4L, DERL3, DGKB, DHRS7C, DLG2, DLL1, DMGDH, DNAI7, DNAJC5G, DNALI1, DNER, DOK6, EFHC2, EGF, ELAVL4, ELMOD1, ENOSF1, ENPP5, ENTREP2, EPB41L4B, EPN3, EREG, FAM124A, FAM149A, FAM181B, FAM216B, FAM78A, FAM81A, FERMT1, FEZ1, FGF7, FGFR2, FOXO6, FOXRED2, FRRS1L, FYB2, GABRA4, GABRA5, GABRB1, GABRB3, GAL3ST3, GALNT16, GAREM1, GATA5, GDA, GEMIN4, GHRH, GNAL, GNAO1, GPC4, GPC5, GPR22, GPR35, GPSM1, GRB14, GREB1, GRIA3, GRID2, GRIK5, GRIP1, GSDMC, H2AC25, HCN1, HFE, HIVEP3, HLF, HPN, HRH2, HSF2, HTR4, IGFBP5, IL17RB, INSYN1, ISOC1, ITGA2B, ITGB6, JAKMIP3, JAM2, KBTBD13, KCND3, KCNIP2, KCNJ11, KCNJ3, KCNN2, KCNQ5, KDF1, KLHDC9, KLHL32, KNG1, LAMC2, LGI3, LGR6, LMTK1, LMTK3, LPCAT4, LRP1B, LRRN2, LRRN3, MAP7D2, MARCHF11, MAT1A, MATCAP2, MCOLN3, MGAT4C, MN1, MT3, MTSS1, MTUS2, MYBPC1, MZT2A, NAALAD2, NALCN, NKAIN2, NOXA1, NR2F1, NRXN1, NSUN7, NT5C1A, NTHL1, NTM, OIT3, OTOGL, P2RY1, PAK6, PANX2, PCDH15, PDE7B, PDZRN3, PEG10, PHACTR1, PHACTR3, PHKG1, PIP5K1B, PLA2G12B, PLA2G4F, PLCD3, PLEKHH1, POF1B, PPM1L, PPP1R1A, PRDX1, PRELID2, PRKAB2, PRPH2, PTDSS1, PTER, PTPRD, PTPRU, PXDNL, PYGM, RAB11FIP4, RAB39B, RALGPS2, RALYL, RAP1GAP, RARRES2, RASGEF1A, RBFOX1, RBM38, RBP1, RCOR2, REPS2, RGS6, RGS7BP, RGS9BP, RNF175, RNF182, RNF43, ROR2, RORB, RORC, RPS6KA5, RUNDC3B, S100A14, SACK1B, SBK1, SCNN1D, SDK1, SDR42E1, SELENBP1, SEMA3A, SERPINI2, SGPP2, SH3KBP1, SH3TC2, SLC15A2, SLC16A11, SLC16A14, SLC27A6, SLC30A3, SLC38A4, SLC40A1, SLC44A3, SLC44A5, SLC5A1, SLC7A11, SLITRK3, SLN, SMIM1, SMIM5, SMTNL2, SNCA, SNCB, SORD, SOSTDC1, SOX5, SPSB4, SPTLC3, SSTR5, STEAP2, STRIP2, STXBP6, SUSD4, SYNE2, SYT13, TCEA3, TENM3, TESC, TFF3, TIFA, TKTL1, TLR3, TMCC2, TMEM132B, TMEM178A, TMEM178B, TMEM229B, TMEM38B, TMEM74B, TNFSF4, TNNI1, TPPP, TRDN, TRIM45, TRIM6, TRIM7, TRMT9B, TSPAN2, TSPEAR, TTYH2, USH1C, WDR49, WDR97, WSCD2, ZNF273, ZNF33B, ZNF711
Column: Table_2.XLSX-turquoise-Unnamed_2
Caption: each ceRNA network, including shared miRNAs between any lncRNA–mRNA pair, can be found in **Supplementary Table 2**  Click here for additional data file

Genes (173): ABAT, ABTB2, ADAMTSL5, ADCY6, ADPRHL1, ALPK3, ARHGAP1, ARMH4, ARVCF, ATP13A3, ATRNL1, B3GNT9, B4GALNT3, BACH2, BAMBI, BEGAIN, BEX1, BICD1, BIRC7, BMAL2, CALM3, CFAP61, CGREF1, CHGB, CHRNA1, COL13A1, COL21A1, COLEC10, CPT1B, CRYM, CSRP3, CTNND2, CYP26B1, DAP, DHRS9, DIRAS3, DLGAP1, DMC1, DNAAF3, DOK5, DPYSL4, EHD3, ENO2, EPHA2, EPHA4, ETV1, ETV4, ETV5, EXT1, FAM133A, FAM180A, FGF1, FGF14, FGF18, FHL2, FRMD5, FRMPD4, GALNT5, GNL3L, GRIA1, GRIP2, HCN2, HK2, HSPA2, HSPA4L, IGFBP2, INPP4B, ITGA3, KCNA4, KCNC4, KCNJ4, KCNK3, KCNQ3, KCTD17, KDELR3, LAMB3, LASP1NB, LBH, LCLAT1, LIN9, LINGO1, LNP1, LRP4, LRRC2, LRRC38, LSMEM2, LTBP1, MAFK, MAP1A, MAP4, MCF2L2, MDFIC, MED12L, MID1, MKRN2OS, MTCL1, MTURN, MYH7, MYH7B, MYL12A, MYO18B, MYOCD, MYOZ3, MYPN, NAB2, NAP1L3, NAV2, NES, NEU3, NHSL1, NIN, NMNAT2, NPPB, NXPH4, OLFML2A, OXCT1, P3H2, P3H3, PACSIN3, PAPPA2, PCYT2, PDE8B, PDGFA, PDP1, PHLDA1, PHLDA3, PLCB1, PLCE1, PLEKHA2, PPP1R12C, PRICKLE1, PRKAR1A, PTPN3, PYCR1, RAPGEF4, RASGRP1, RCAN1, RGS4, RNF216, ROPN1L, ROR1, RPL3L, RPS6KA2, SCAMP5, SDSL, SH2B3, SHB, SLC1A2, SLC1A4, SLC47A1, SLC6A20, SLC6A6, SLC8A3, SLC9A1, SMAD7, SMYD2, SORBS2, SPACA9, SPOCK1, SPR, SPRY4, ST3GAL1, STX1B, SYNPO2L, SYT12, TGFB1I1, TMEM144, TNNI3, TRIQK, TTC9, VASH1, XPR1, ZNF618
Column: Table_2.XLSX-yellow-Unnamed_2
Caption: each ceRNA network, including shared miRNAs between any lncRNA–mRNA pair, can be found in **Supplementary Table 2**  Click here for additional data file

Paper: PMC8261127
